Paper: PMC8405181
Source: Rummagene, which extracts columns of genes from supplementary tables. Genes are given as human symbols even where the study used another organism, and not in the table's order.

Column: 11356_2021_Article_14690.nxml--Criteria
Caption: the proposed approach with FAHP as one of the widely used decision-making methods. Table **19**  comparing the proposed method with FAHPC1C2C3C4C5C6C7C8C9C10C11C12C13C14C15C16C17C18C19C20C21C22C23C24C25
Genes (14): BBS9, C12orf57, C2, C3, C4A, C5, C6, C7, C9, NUCLEOLIN, PLAC8, POLR3H, SUPT20H, TBL1XR1
